Source: Rummagene, which extracts columns of genes from supplementary tables. Genes are given as human symbols even where the study used another organism, and not in the table's order.

Genes (20): ARV1, ATP5ME, CCDC59, FRAT1, H4C3, ITIH4, LRRC25, MAP1LC3B, MITD1, NAE1, NUP37, PGD, POLR3GL, PTBP3, RAC2, RCSD1, RHOA, RPL39, SCFD1, YBX1
Column: etm-14-05-4711.nxml--Unnamed_1
Caption: MM-associated genes obtained from NLP analysis. This revealed that there were 41 overlapping genes (**Table IV**)  Overlapping genes that were associated with the development and progression of multiple myeloma, and were putative target genes of microRNA-19a (n=41)CCND1CCNA2CCND2CD69CTGFS1PR1EREGESR1F3GJA1GRK6ID2IL6STITGA6KITKRASLIFSMAD4MDM4PTENATXN1SDC1TGFBR2THBS1KLF10TNFAIP3SOCS1SOCS3HDAC4FOXP1MIB1PCDH10CYLDPTK2BIGF1MAPK10RAF1SGK1TSC1BCL2L11TLR2

Genes (41): ATXN1, BCL2L11, CCN2, CCNA2, CCND1, CCND2, CD69, CYLD, EREG, ESR1, F3, FOXP1, GJA1, GRK6, HDAC4, ID2, IGF1, IL6ST, ITGA6, KIT, KLF10, KRAS, LIF, MAPK10, MDM4, MIB1, PCDH10, PTEN, PTK2B, RAF1, S1PR1, SDC1, SGK1, SMAD4, SOCS1, SOCS3, TGFBR2, THBS1, TLR2, TNFAIP3, TSC1
Column: etm-14-05-4711.nxml--Gene_abbreviation

Paper: PMC5704339
